Paper: PMC9778048
Source: Rummagene, which extracts columns of genes from supplementary tables. Genes are given as human symbols even where the study used another organism, and not in the table's order.

Column: genes-13-02227.pdf-1-ID
Genes (6): BAG6, C6orf47, CLIC1, GPANK1, MSH5, PRB3
